Gene lists read by software from the paper's tables and supplementary files (Rummagene). Names were converted to human gene symbols, whatever the organism studied; row order is not kept.

Genes (38): AGER, BACE1, BMP7, CLSTN3, DDAH1, DDC, EIF2AK2, ENO2, FOXO3, GDNF, GFAP, GLRX, HLA-DRA, ITGAM, ITGB2, KLK8, LRRK2, MMP10, MOG, NGF, NLGN1, NPTX1, NPTX2, NPTXR, OMG, RTN4R, S100B, SCG2, SDC4, SMOC1, SNCAIP, STX1B, SYT1, TP53, TREM1, TREM2, VSNL1, WWOX
Column: MDS-41-2785-s001.xlsx-Supplementary_Table_S1-Unnamed_1

Paper: PMC13686122
